Paper: PMC8529276
Gene lists read by software from the paper's tables and supplementary files (Rummagene). Names were converted to human gene symbols, whatever the organism studied; row order is not kept.

Column: DataSheet_1.docx-0-Gene_Name
Caption: DEGs were identified by using OncoVar analysis (29), and the result was shown in **Table S1**  Click here for additional data file
Genes (22): AXIN1, CASP8, CTNNB1, EIF3E, ELF3, ERBB2, ERBB3, MSH2, MUTYH, NBEA, PIK3R1, POLE, PTPRT, QKI, RNF43, RSPO2, RSPO3, RUNX1T1, SALL4, SOX9, SRC, TP53
